Paper: PMC10150243
Gene lists read by software from the paper's tables and supplementary files (Rummagene). Names were converted to human gene symbols, whatever the organism studied; row order is not kept.

Column: 588.nxml--Outcome
Genes (5): CRP CXCL8 IL10 IL1B IL6
